Paper: PMC11539582
Gene lists read by software from the paper's tables and supplementary files (Rummagene). Names were converted to human gene symbols, whatever the organism studied; row order is not kept.

Column: 12974_2024_3279_MOESM1_ESM.docx-1-Antibody
Genes (11): AKT1, ALKBH5, ANGPTL4, FGF2, FTO, METTL14, METTL3, MMP2, MMP9, TJP1, YTHDC1
